Paper: PMC5152909
Source: Rummagene, which extracts columns of genes from supplementary tables. Genes are given as human symbols even where the study used another organism, and not in the table's order.

Column: v1.xml-Table_1-Gene
Genes (7): ANG, TNFAIP6, STC1, IL6, ANGPT1, GAPDH, EGF
